Paper: PMC11554549
Source: Rummagene, which extracts columns of genes from supplementary tables. Genes are given as human symbols even where the study used another organism, and not in the table's order.

Column: TCA-15-2298.nxml-TABLE_1-Gene
Genes (17): BCL2 BRD3 AGAP1 NADSYN1 VKORC1L1 TNPO2 NUCKS1 BAIAP3 TMEM158 PRKCZ PRM2 RASSF2 ISM1 VPS37C TAGLN3 CBY2 RP9
